Paper: PMC8100170 (part 1 of 2)
Gene lists read by software from the paper's tables and supplementary files (Rummagene). Names were converted to human gene symbols, whatever the organism studied; row order is not kept.

Column: 41467_2021_22517_MOESM8_ESM.xlsx-Sheet1-Human_Ensembl_ID
Caption: in osteocytes (Fig. 3b and Supplementary Data 2). As an additional level of stringency **5**  Supplementary Data 5
Genes (1035): ABI3BP, ACAN, ACKR3, ACTA2, ACVR1, ADAM12, ADAMTS12, ADAMTS14, ADAMTS15, ADAMTS17, ADAMTS18, ADAMTS2, ADAMTS4, ADAMTS8, ADAMTS9, ADAMTSL2, ADARB1, ADGRA2, ADGRA3, ADGRD1, ADGRF5, ADGRG6, ADGRL1, ADM, AFAP1L2, AFDN, AHNAK2, AIF1L, AJUBA, ALDH1A3, ALDH1L2, ALPL, ALX4, AMOTL2, AMT, ANGPT2, ANGPT4, ANGPTL2, ANKRD29, ANKRD6, ANKS6, ANO1, ANTXR1, ANXA8L1, AOC3, APBB1, APBB2, APLN, APLNR, APLP1, ARFIP1, ARHGAP29, ARHGAP42, ARHGEF10, ARHGEF15, ARHGEF17, ARHGEF19, ARHGEF25, ARHGEF26, ARHGEF28, ARHGEF5, ARL4D, ARMH4, ARNT2, ARPIN, ASAP3, ASIC3, ASPHD2, ASPN, ATP9A, AUTS2, B3GNT9, B4GALNT3, B4GALT2, BAIAP2L2, BAMBI, BCAN, BCAR1, BCAR3, BCL6B, BEGAIN, BGLAP, BGN, BICC1, BMP1, BMP2, BMP3, BMP4, BMP7, BNC2, BOC, BTBD3, C11orf96, C12orf56, C16orf89, C17orf58, C1QTNF1, C1QTNF5, C1QTNF6, C1QTNF7, C1orf115, C3orf70, CA12, CA8, CABP1, CACNA1A, CACNA1C, CACNA2D3, CACNB3, CADM1, CADPS2, CALHM5, CAMK2N1, CAPN6, CAV1, CAV2, CAVIN3, CC2D2A, CCDC159, CCDC170, CCDC3, CCDC80, CCN1, CCN2, CCN4, CD109, CD200, CD276, CDC42EP1, CDC50B, CDH11, CDH15, CDH2, CDH5, CDK14, CDKN1A, CDO1, CDR2L, CEMIP, CEP112, CEP170B, CFAP161, CFAP70, CGNL1, CGREF1, CHAD, CHIC1, CHMP4C, CHN1, CHPF, CHRD, CHST8, CHSY3, CILP2, CKB, CLEC11A, CLIP3, CLMP, CLSTN1, CMTM4, CNN3, CNOT12, CNR1, CNRIP1, CNTNAP1, COL11A1, COL11A2, COL12A1, COL13A1, COL15A1, COL16A1, COL18A1, COL1A1, COL1A2, COL23A1, COL25A1, COL27A1, COL2A1, COL3A1, COL4A1, COL4A2, COL5A1, COL5A2, COL6A1, COL6A2, COL6A3, COL8A1, COL8A2, COLEC12, COLGALT2, COMP, COPZ2, COX4I2, CP, CPE, CPED1, CPT1C, CPZ, CRACDL, CREB3L1, CREB3L3, CREB5, CRIM1, CRTAP, CSDC2, CSPG4, CSRNP3, CTHRC1, CTSK, CTTNBP2, CYB561, CYBRD1, CYGB, CYP26B1, CYS1, CYYR1, DAAM2, DACT3, DBN1, DCBLD2, DCHS1, DCHS2, DCLK1, DCN, DDR2, DIPK2B, DIXDC1, DKK1, DLC1, DLL1, DLL4, DLX3, DLX5, DLX6, DMP1, DNAL1, DNER, DNM1, DOCK6, DOCK9, DOK5, DPYD, DPYSL3, DSEL, DUSP14, DYNC1I1, DZIP1L, EBF2, EBF4, ECM2, EDIL3, EEF1AKMT3, EFEMP2, EFNA1, EFNA2, EFNA3, EFNA4, EFNA5, EFNB1, EFNB2, EFR3B, EFS, EGR1, EGR2, EGR3, ELN, EMCN, EMILIN3, EMP1, EMP2, ENAH, ENO2, ENOX1, ENPP1, ENPP2, ENPP6, ENTPD3, EPAS1, EPB41L4A, EPCAM, EPHA2, EPHA3, EPHA4, EPHB3, EPHB4, EPN2, EPS8L2, ETV1, ETV4, EVC, EVC2, EXPH5, F3, FABP7, FAM107A, FAM110D, FAM114A1, FAM135A, FAM13C, FAM149A, FAM167A, FAM171A1, FAM171A2, FAM171B, FAM20A, FAM20C, FAM78B, FAP, FARP1, FARP2, FAT1, FAT3, FAT4, FAXC, FBLN1, FBLN2, FBLN7, FBN2, FBXL16, FCRL2, FEZ1, FGD1, FGD5, FGF1, FGF11, FGF9, FGFR1, FGFR2, FGFR3, FIBIN, FIGN, FIGNL2, FJX1, FKBP10, FKBP14, FKBP7, FKBP9, FLRT2, FLT1, FLVCR2, FMOD, FNDC1, FNDC10, FNDC3B, FNDC4, FOXC1, FOXC2, FOXP2, FOXS1, FRK, FRMD3, FRMD6, FSCN1, FSTL4, FXYD6, FZD2, FZD3, FZD6, FZD8, GABRA3, GABRB2, GABRE, GALNT5, GALR2, GAS1, GASK1A, GASK1B, GDF10, GDF7, GGT7, GJA1, GJA3, GJA4, GJA5, GJC1, GLI1, GLI2, GLI3, GLIS2, GLT8D2, GNAI1, GNAO1, GNG4, GNG8, GPC3, GPER1, GPR153, GPR173, GPR88, GPRC5A, GPX3, GPX7, GPX8, GRB10, GRB14, GREB1L, GRIK2, GRIN2D, GRM4, GULP1, GXYLT2, HAND2, HDGFL3, HECW2, HES1, HEY1, HEY2, HHIPL1, HIVEP3, HMCN1, HOMER2, HOXA10, HOXA2, HOXA9, HOXB2, HOXB3, HOXC4, HOXC5, HOXD4, HSPA12A, HSPA12B, HSPA1A, HSPG2, HTR7, HTRA1, HTRA3, HUNK, IBSP, ID1, ID3, IER5L, IFITM5, IFT43, IFT81, IGF2, IGFBP3, IGSF1, IGSF10, IGSF3, IHH, IL17RC, IL17RD, INHA, INHBB, INSC, INSIG2, INTU, IQSEC2, IRF2BPL, IRS1, IRX3, IRX5, IRX6, ISLR, ISM1, ITGA10, ITGA11, ITGA3, ITGB4, ITGB8, ITGBL1, JAG1, JAM2, JAM3, KANK1, KANK2, KANK3, KANK4, KAZALD1, KAZN, KCNE4, KCNH1, KCNJ11, KCNK1, KCNK2, KCNK3, KCNT2, KDELR3, KIAA1549, KIAA1614, KIAA1671, KIAA1755, KIF26A, KIF6, KIF7, KIFC2, KIFC3, KIRREL1, LAMA3, LAMA4, LAMC1, LAMC3, LARP6, LDB2, LDLRAD4, LGR4, LGR6, LHFPL6, LIF, LIFR, LIMCH1, LIN7A, LINGO1, LIPC, LIX1L, LMO7, LNX1, LOX, LOXL1, LOXL2, LOXL3, LOXL4, LPAR1, LPAR3, LPIN3, LRIG3, LRP3, LRP4, LRP5, LRRC15, LRRC17, LRRN1, LTBP1, LTBP3, LUM, LURAP1L, LUZP1, LZTS2, MAB21L2, MACROH2A2, MAFF, MAGED1, MAGEH1, MAGI1, MAGI2, MALL, MAMDC2, MAP1A, MAP1B, MAP3K12, MAP4K3, MATN4, MCAM, MCC, MDFI, MECOM, MEGF10, MEGF6, MEGF8, MEOX1, MEPE, METRNL, MFAP2, MGAT3, MGP, MICB, MID2, MKX, MMP13, MMP14, MMP16, MMP2, MMP23B, MNMIP1, MPPED2, MPZ, MRC2, MRGPRF, MSI1, MST1R, MSX1, MT3, MTCL1, MTMR11, MTMR7, MTSS2, MUC1, MXRA8, MYH11, MYO16, MYO1B, MYO1E, NAALADL2, NAB2, NAV3, NBEA, NDNF, NDRG1, NDRG4, NECTIN3, NEO1, NFATC4, NFIB, NGEF, NGF, NHSL1, NKD2, NLGN1, NMNAT2, NOG, NOS3, NOTCH3, NOTUM, NOVA2, NOX4, NPDC1, NPNT, NPR2, NPTXR, NR4A2, NRBP2, NRIP2, NRP2, NTN1, NTRK2, NUMBL, NUPR1, NXPH3, NYAP2, OGN, OLFM2, OLFML2A, OLFML3, OMD, OR51E1, OSBPL5, OSR1, OSTN, OXCT2, P3H1, P3H3, P3H4, P4HA1, P4HA2, P4HA3, P4HTM, PACSIN1, PAK3, PALD1, PAMR1, PANX3, PARD6G, PARVA, PCDH1, PCDH12, PCDH17, PCDH18, PCDH19, PCDH7, PCDHAC2, PCDHB10, PCDHB11, PCDHB14, PCDHB15, PCDHB16, PCDHB5, PCDHB6, PCDHB7, PCDHGA1, PCDHGA10, PCDHGA11, PCDHGA12, PCDHGA2, PCDHGA3, PCDHGA4, PCDHGA5, PCDHGA6, PCDHGA7, PCDHGA8, PCDHGA9, PCDHGB1, PCDHGB2, PCDHGB4, PCDHGB5, PCDHGB6, PCDHGB7, PCDHGC3, PCDHGC4, PCDHGC5, PCGF2, PCOLCE, PCSK5, PCSK6, PDE1A, PDE7B, PDGFA, PDGFC, PDGFD, PDGFRA, PDGFRB, PDGFRL, PDPN, PDZD2, PER3, PGBD5, PGF, PHEX, PHLDA1, PHLDB1, PHLDB2, PIANP, PIEZO2, PITPNM3, PKD2, PLA2G5, PLA2R1, PLAGL1, PLAT, PLCD1, PLCE1, PLEKHA4, PLEKHA5, PLEKHA6, PLEKHG4, PLEKHG5, PLEKHG6, PLEKHH2, PLK2, PLOD2, PLPPR2, PLS3, PLXNA2, PLXNA3, PLXNB1, PMEPA1, PMP22, PODXL, POFUT3, PORCN, POSTN, POU6F1, PPFIBP1, PPFIBP2, PPIC, PPP4R4, PRDM5, PRELID3A, PREX2, PRKD1, PRKG2, PRMT8, PRR15, PRRG3, PRRT1, PRRX1, PRRX2, PRSS35, PRSS53, PRTG, PTGES3L, PTGFRN, PTGIS, PTH1R, PTK2, PTK7, PTN, PTPN13, PTPN14, PTPRB, PTPRD, PTPRF, PTPRG, PTPRK, PTPRM, PTPRS, PTPRZ1, PWWP2B, PXDN, PYCR1, RAB15, RAB34, RAI14, RAMP2, RAMP3, RANBP3L, RAP1GAP, RAPGEF4, RAPH1, RARRES1, RASAL2, RASGRF1, RASL12, RASSF9, RBFOX2, RBMS3, RCN3, RERG, RFTN2, RGS5, RGS7BP, RHBDF1, RHBDL2, RHOBTB1, RHOC, RHOD, RHPN2, RIN1, RNF152, RNF182, ROBO1, ROBO2, ROR1, ROR2, RTN4RL1, RTP3, RYK, S100B, S1PR3, SACK1H, SALL2, SAMD12, SAMD5, SASH1, SATB2, SCARA3, SCARF2, SCN2A, SCRN1, SCUBE1, SCUBE2, SCUBE3, SDC2, SDC3, SDK2, SEC16B, SELENOM, SEMA3B, SEMA3D, SEMA3E, SEMA3F, SEMA3G, SEMA4C, SEMA4G, SEMA5A, SEMA6D, SEMA7A, SEPTIN4, SERPINB8, SERPINE1, SERPINF1, SERPINH1, SERTAD4, SETBP1, SFRP2, SGMS2, SH3BP4, SH3D19, SH3PXD2A, SH3PXD2B, SH3RF3, SHANK1, SHE, SHISAL1, SHOX2, SHROOM1, SHROOM3, SIX5, SKIDA1, SLC12A4, SLC12A8, SLC13A5, SLC1A4, SLC22A17, SLC2A10, SLC2A13, SLC35F5, SLC36A2, SLC38A11, SLC39A13, SLC39A14, SLC4A3, SLC6A15, SLC6A2, SLC6A7, SLC8A3, SLC9A2, SLC9B2, SLIT2, SLIT3, SLITRK6, SMAD6, SMARCA1, SMPD3, SNAI1, SNCAIP, SNRPN, SNX7, SOCS2, SORCS2, SOST, SOWAHB, SOX13, SOX17, SOX18, SOX7, SOX9, SP6, SP7, SPACA6, SPARC, SPIN4, SPNS2, SPOCK2, SPON1, SPP1, SPRY4, SPSB1, SRGAP1, SRPX2, SSUH2, ST8SIA2, STARD13, STC1, STC2, STMN2, STOX2, SULF1, SUSD5, SYBU, SYDE1, SYT12, SYT6, SYT9, SYTL2, TAFA5, TAGLN, TAMALIN, TANC1, TANC2, TBX18, TBX2, TBX3, TCAF1, TCF7L1, TCIM, TEAD2, TEAD3, TEAD4, TG, TGFA, TGFB2, TGFB3, THBS2, THBS3, TIAM2, TIMP1, TIMP2, TLE2, TM4SF1, TMEFF1, TMEM100, TMEM119, TMEM132A, TMEM151A, TMEM200B, TMEM44, TMEM45A, TMEM47, TMIE, TMOD2, TMTC2, TNC, TNFAIP6, TNFRSF11B, TNFRSF19, TNN, TNS2, TPBG, TRARG1, TRIL, TRIM46, TRIM47, TRMT9B, TRNP1, TSHZ2, TSHZ3, TSKU, TSPAN11, TSPAN12, TSPAN18, TTC9, TUBB3, TUBB6, TUBG2, TWIST1, TYRO3, UBE2E2, UBE2QL1, UBTD2, UNC13B, UNC5B, UNC5C, UPP2, USP35, USP53, UST, VASN, VCAN, VDR, VPS37D, VSTM4, WHRN, WIF1, WNT1, WNT10B, WNT16, WNT2B, WNT5A, WNT5B, WSCD1, WSCD2, WTIP, WWC2, WWTR1, YAP1, YES1, ZBTB7C, ZC3H12B, ZCCHC14, ZFHX4, ZFP37, ZFR2, ZIC3, ZNF205, ZNF25, ZNF334, ZNF354C, ZNF385B, ZNF423, ZNF462, ZNF521, ZNF532, ZNF618, ZNF827, ZSWIM5

Column: 41467_2021_22517_MOESM8_ESM.xlsx-Sheet1-Human_GeneSymbol
Caption: in osteocytes (Fig. 3b and Supplementary Data 2). As an additional level of stringency **5**  Supplementary Data 5
Genes (1030): ABI3BP, ACAN, ACKR3, ACTA2, ACVR1, ADAM12, ADAMTS12, ADAMTS14, ADAMTS15, ADAMTS17, ADAMTS18, ADAMTS2, ADAMTS4, ADAMTS8, ADAMTS9, ADAMTSL2, ADARB1, ADGRA2, ADGRA3, ADGRD1, ADGRF5, ADGRG6, ADGRL1, ADM, AFAP1L2, AFDN, AHNAK2, AIF1L, AJUBA, ALDH1A3, ALDH1L2, ALPL, ALX4, AMOTL2, AMT, ANGPT2, ANGPT4, ANGPTL2, ANKRD29, ANKRD6, ANKS6, ANO1, ANTXR1, ANXA8L1, AOC3, APBB1, APBB2, APLN, APLNR, APLP1, ARFIP1, ARHGAP29, ARHGAP42, ARHGEF10, ARHGEF15, ARHGEF17, ARHGEF19, ARHGEF25, ARHGEF26, ARHGEF28, ARHGEF5, ARL4D, ARMH4, ARNT2, ARPIN, ASAP3, ASIC3, ASPHD2, ASPN, ATP9A, AUTS2, B3GNT9, B4GALNT3, B4GALT2, BAIAP2L2, BAMBI, BCAN, BCAR1, BCAR3, BCL6B, BEGAIN, BGLAP, BGN, BICC1, BMP1, BMP2, BMP3, BMP4, BMP7, BNC2, BOC, BTBD3, C11orf96, C12orf56, C16orf89, C17orf58, C1QTNF1, C1QTNF5, C1QTNF6, C1QTNF7, C1orf115, C3orf70, CA12, CA8, CABP1, CACNA1A, CACNA1C, CACNA2D3, CACNB3, CADM1, CADPS2, CALHM5, CAMK2N1, CAPN6, CAV1, CAV2, CAVIN3, CC2D2A, CCDC159, CCDC170, CCDC3, CCDC80, CCN1, CCN2, CCN4, CD109, CD200, CD276, CDC42EP1, CDC50B, CDH11, CDH15, CDH2, CDH5, CDK14, CDKN1A, CDO1, CDR2L, CEMIP, CEP112, CEP170B, CFAP161, CFAP70, CGNL1, CGREF1, CHAD, CHIC1, CHMP4C, CHN1, CHPF, CHRD, CHST8, CHSY3, CILP2, CKB, CLEC11A, CLIP3, CLMP, CLSTN1, CMTM4, CNN3, CNOT12, CNR1, CNRIP1, CNTNAP1, COL11A1, COL11A2, COL12A1, COL13A1, COL15A1, COL16A1, COL18A1, COL1A1, COL1A2, COL23A1, COL25A1, COL27A1, COL2A1, COL3A1, COL4A1, COL4A2, COL5A1, COL5A2, COL6A1, COL6A2, COL6A3, COL8A1, COL8A2, COLEC12, COLGALT2, COMP, COPZ2, COX4I2, CP, CPE, CPED1, CPT1C, CPZ, CRACDL, CREB3L1, CREB3L3, CREB5, CRIM1, CRTAP, CSDC2, CSPG4, CSRNP3, CTHRC1, CTSK, CTTNBP2, CYB561, CYBRD1, CYGB, CYP26B1, CYS1, CYYR1, DAAM2, DACT3, DBN1, DCBLD2, DCHS1, DCHS2, DCLK1, DCN, DDR2, DIPK2B, DIXDC1, DKK1, DLC1, DLL1, DLL4, DLX5, DLX6, DMP1, DNAL1, DNER, DNM1, DOCK6, DOCK9, DOK5, DPYD, DPYSL3, DSEL, DUSP14, DYNC1I1, DZIP1L, EBF2, EBF4, ECM2, EDIL3, EEF1AKMT3, EFEMP2, EFNA1, EFNA2, EFNA3, EFNA4, EFNA5, EFNB1, EFNB2, EFR3B, EFS, EGR1, EGR2, EGR3, ELN, EMCN, EMILIN3, EMP1, EMP2, ENAH, ENO2, ENOX1, ENPP1, ENPP2, ENPP6, ENTPD3, EPAS1, EPB41L4A, EPCAM, EPHA2, EPHA3, EPHA4, EPHB3, EPHB4, EPN2, EPS8L2, ETV1, ETV4, EVC, EVC2, EXPH5, F3, FABP7, FAM107A, FAM110D, FAM114A1, FAM135A, FAM13C, FAM149A, FAM167A, FAM171A1, FAM171A2, FAM171B, FAM20A, FAM20C, FAM78B, FAP, FARP1, FARP2, FAT1, FAT3, FAT4, FAXC, FBLN1, FBLN2, FBLN7, FBN2, FBXL16, FCRL2, FEZ1, FGD1, FGD5, FGF1, FGF11, FGF9, FGFR1, FGFR2, FGFR3, FIBIN, FIGN, FIGNL2, FJX1, FKBP10, FKBP14, FKBP7, FKBP9, FLRT2, FLT1, FLVCR2, FMOD, FNDC1, FNDC10, FNDC3B, FNDC4, FOXC1, FOXC2, FOXP2, FOXS1, FRK, FRMD3, FRMD6, FSCN1, FSTL4, FXYD6, FZD2, FZD3, FZD6, FZD8, GABRA3, GABRB2, GABRE, GALNT5, GALR2, GAS1, GASK1A, GASK1B, GDF10, GDF7, GGT7, GJA1, GJA3, GJA4, GJA5, GJC1, GLI1, GLI2, GLI3, GLIS2, GLT8D2, GNAI1, GNAO1, GNG4, GNG8, GPC3, GPER1, GPR153, GPR173, GPR88, GPRC5A, GPX3, GPX7, GPX8, GRB10, GRB14, GREB1L, GRIK2, GRIN2D, GRM4, GULP1, GXYLT2, HAND2, HDGFL3, HECW2, HES1, HEY1, HEY2, HHIPL1, HIVEP3, HMCN1, HOMER2, HOXA10, HOXA2, HOXA9, HOXB2, HOXB3, HOXC4, HOXC5, HOXD4, HSPA12A, HSPA12B, HSPA1A, HSPG2, HTR7, HTRA1, HTRA3, HUNK, IBSP, ID1, ID3, IER5L, IFITM5, IFT43, IFT81, IGF2, IGFBP3, IGSF1, IGSF10, IGSF3, IHH, IL17RC, IL17RD, INHA, INHBB, INSC, INSIG2, INTU, IQSEC2, IRF2BPL, IRS1, IRX3, IRX5, IRX6, ISLR, ISM1, ITGA10, ITGA11, ITGA3, ITGB4, ITGB8, ITGBL1, JAG1, JAM2, JAM3, KANK1, KANK2, KANK3, KANK4, KAZALD1, KAZN, KCNE4, KCNH1, KCNJ11, KCNK1, KCNK2, KCNK3, KCNT2, KDELR3, KIAA1549, KIAA1614, KIAA1671, KIAA1755, KIF26A, KIF6, KIF7, KIFC2, KIFC3, KIRREL1, LAMA3, LAMA4, LAMC1, LAMC3, LARP6, LDB2, LDLRAD4, LGR4, LGR6, LHFPL6, LIF, LIFR, LIMCH1, LIN7A, LINGO1, LIPC, LIX1L, LMO7, LNX1, LOX, LOXL1, LOXL2, LOXL3, LOXL4, LPAR1, LPAR3, LPIN3, LRIG3, LRP3, LRP4, LRP5, LRRC15, LRRC17, LRRN1, LTBP1, LTBP3, LUM, LURAP1L, LUZP1, LZTS2, MAB21L2, MACROH2A2, MAFF, MAGED1, MAGEH1, MAGI1, MAGI2, MALL, MAMDC2, MAP1A, MAP1B, MAP3K12, MAP4K3, MATN4, MCC, MDFI, MECOM, MEGF10, MEGF6, MEGF8, MEOX1, MEPE, METRNL, MFAP2, MGAT3, MGP, MICB, MID2, MKX, MMP13, MMP14, MMP16, MMP2, MMP23B, MNMIP1, MPPED2, MPZ, MRGPRF, MSI1, MST1R, MSX1, MT3, MTCL1, MTMR11, MTMR7, MTSS2, MUC1, MXRA8, MYH11, MYO16, MYO1B, MYO1E, NAALADL2, NAB2, NAV3, NBEA, NBL1, NDNF, NDRG1, NDRG4, NECTIN3, NEO1, NFATC4, NFIB, NGEF, NGF, NHSL1, NKD2, NLGN1, NMNAT2, NOG, NOS3, NOTCH3, NOTUM, NOVA2, NOX4, NPDC1, NPNT, NPR2, NPTXR, NR4A2, NRBP2, NRIP2, NRP2, NTN1, NTRK2, NUMBL, NUPR1, NXPH3, NYAP2, OGN, OLFML2A, OLFML3, OMD, OR51E1, OSBPL5, OSR1, OSTN, OXCT2, P3H1, P3H3, P3H4, P4HA1, P4HA2, P4HA3, P4HTM, PACSIN1, PAK3, PALD1, PALM2AKAP2, PAMR1, PANX3, PARD6G, PARVA, PCDH1, PCDH12, PCDH17, PCDH18, PCDH19, PCDH7, PCDHAC2, PCDHB10, PCDHB11, PCDHB14, PCDHB15, PCDHB16, PCDHB5, PCDHB6, PCDHB7, PCDHGA1, PCDHGA10, PCDHGA11, PCDHGA12, PCDHGA2, PCDHGA3, PCDHGA4, PCDHGA5, PCDHGA6, PCDHGA7, PCDHGA8, PCDHGA9, PCDHGB1, PCDHGB2, PCDHGB4, PCDHGB5, PCDHGB6, PCDHGB7, PCDHGC3, PCDHGC4, PCDHGC5, PCGF2, PCOLCE, PCSK5, PCSK6, PDE1A, PDE7B, PDGFA, PDGFC, PDGFD, PDGFRA, PDGFRB, PDGFRL, PDPN, PDZD2, PER3, PGBD5, PGF, PHEX, PHLDA1, PHLDB1, PHLDB2, PIANP, PIEZO2, PITPNM3, PKD2, PLA2G5, PLA2R1, PLAGL1, PLAT, PLCD1, PLCE1, PLEKHA4, PLEKHA5, PLEKHA6, PLEKHG4, PLEKHG5, PLEKHG6, PLEKHH2, PLK2, PLOD2, PLPPR2, PLS3, PLXNA2, PLXNA3, PLXNB1, PMEPA1, PMP22, PODXL, POFUT3, PORCN, POSTN, PPFIBP1, PPFIBP2, PPIC, PPP4R4, PRDM5, PRELID3A, PREX2, PRKD1, PRKG2, PRMT8, PRR15, PRRG3, PRRT1, PRRX1, PRRX2, PRSS35, PRSS53, PRTG, PTGES3L, PTGFRN, PTGIS, PTH1R, PTK2, PTK7, PTN, PTPN13, PTPN14, PTPRB, PTPRD, PTPRF, PTPRG, PTPRK, PTPRM, PTPRS, PTPRZ1, PWWP2B, PXDN, PYCR1, RAB15, RAB34, RAI14, RAMP2, RAMP3, RANBP3L, RAP1GAP, RAPGEF4, RAPH1, RARRES1, RASAL2, RASGRF1, RASL12, RASSF9, RBFOX2, RBMS3, RCN3, RERG, RFLNA, RFTN2, RGS5, RGS7BP, RHBDF1, RHBDL2, RHOBTB1, RHOC, RHOD, RHPN2, RIN1, RNF152, RNF182, ROBO1, ROBO2, ROR1, ROR2, RTN4RL1, RTP3, RYK, S100B, S1PR3, SACK1H, SALL2, SAMD12, SAMD5, SASH1, SATB2, SCARA3, SCARF2, SCN2A, SCRN1, SCUBE1, SCUBE2, SCUBE3, SDC2, SDC3, SDK2, SEC16B, SELENOM, SEMA3B, SEMA3D, SEMA3E, SEMA3F, SEMA3G, SEMA4C, SEMA4G, SEMA5A, SEMA6D, SEMA7A, SEPTIN4, SERPINB8, SERPINE1, SERPINF1, SERPINH1, SERTAD4, SETBP1, SFRP2, SGMS2, SH3BP4, SH3D19, SH3PXD2A, SH3PXD2B, SH3RF3, SHANK1, SHE, SHISAL1, SHOX2, SHROOM1, SHROOM3, SIX5, SKIDA1, SLC12A4, SLC12A8, SLC13A5, SLC1A4, SLC22A17, SLC2A10, SLC2A13, SLC35F5, SLC36A2, SLC38A11, SLC39A13, SLC39A14, SLC4A3, SLC6A15, SLC6A2, SLC6A7, SLC8A3, SLC9A2, SLC9B2, SLIT2, SLIT3, SLITRK6, SMAD6, SMARCA1, SMPD3, SNAI1, SNCAIP, SNRPN, SNX7, SOCS2, SORCS2, SOST, SOWAHB, SOX13, SOX17, SOX18, SOX7, SOX9, SP6, SPACA6, SPARC, SPIN4, SPOCK2, SPON1, SPP1, SPRY4, SPSB1, SRGAP1, SRPX2, SSUH2, ST8SIA2, STARD13, STC1, STC2, STMN2, STOX2, SULF1, SUSD5, SYBU, SYDE1, SYT12, SYT6, SYT9, SYTL2, TAFA5, TAGLN, TAMALIN, TANC1, TANC2, TBX18, TBX2, TBX3, TCAF1, TCF7L1, TCIM, TEAD2, TEAD3, TEAD4, TG, TGFA, TGFB2, TGFB3, THBS2, THBS3, TIAM2, TIMP1, TIMP2, TLE2, TM4SF1, TMEFF1, TMEM100, TMEM119, TMEM132A, TMEM151A, TMEM200B, TMEM44, TMEM45A, TMEM47, TMIE, TMOD2, TMTC2, TNC, TNFAIP6, TNFRSF11B, TNFRSF19, TNN, TNS2, TPBG, TRARG1, TRIL, TRIM46, TRMT9B, TRNP1, TSHZ2, TSHZ3, TSKU, TSPAN11, TSPAN12, TSPAN18, TTC9, TUBB3, TUBB6, TUBG2, TWIST1, TYRO3, UBE2E2, UBE2QL1, UBTD2, UNC13B, UNC5B, UNC5C, UPP2, USP35, USP53, UST, VASN, VCAN, VDR, VPS37D, VSTM4, WHRN, WIF1, WNT1, WNT10B, WNT16, WNT2B, WNT5A, WNT5B, WSCD1, WSCD2, WTIP, WWC2, WWTR1, YAP1, YES1, ZBTB7C, ZC3H12B, ZCCHC14, ZFHX4, ZFP37, ZFR2, ZIC3, ZNF205, ZNF25, ZNF334, ZNF354C, ZNF385B, ZNF423, ZNF462, ZNF521, ZNF532, ZNF618, ZNF827, ZSWIM5

Column: 41467_2021_22517_MOESM12_ESM.xlsx-TableS10_Dysplasia_gene_express-Human_Ensembl_ID
Caption: monogenic skeletal disorders in humans. Three-hundred and ninety two of 432 skeletal dysplasia-causing gene-orthologs21 (~**9**)  Supplementary Data 9
Genes (426): ACAN, ACP5, ACVR1, ADAMTS10, ADAMTS17, ADAMTSL2, AGA, AGPS, AIFM1, AKT1, ALPL, ALX1, ALX3, ALX4, AMER1, ANKH, ANO5, ANTXR2, APC2, ARHGAP31, ARID1B, ARSB, ARSL, ATP6V0A2, ATR, B3GALT6, B3GAT3, B4GALT7, BGN, BHLHA9, BMP1, BMP2, BMPER, BMPR1B, BPNT2, CA2, CANT1, CASR, CC2D2A, CCDC8, CCN6, CDC45, CDC6, CDC73, CDH3, CDKN1C, CDT1, CENPE, CEP120, CEP152, CEP290, CFAP410, CHST14, CHST3, CHSY1, CILK1, CKAP2L, CLCN5, CLCN7, COG4, COL10A1, COL11A1, COL11A2, COL1A1, COL1A2, COL27A1, COL2A1, COL9A1, COL9A2, COL9A3, COMP, CREB3L1, CREBBP, CRIPT, CRTAP, CSF1R, CSGALNACT1, CTSA, CTSK, CUL7, CYP27B1, CYP2R1, DDR2, DDRGK1, DHCR24, DHODH, DLL3, DLL4, DLX3, DLX5, DLX6, DMP1, DNA2, DNAJC21, DNMT3A, DOCK6, DSE, DVL1, DVL3, DYM, DYNC2H1, DYNC2I1, DYNC2I2, DYNC2LI1, DYNLT2B, EBP, EDN1, EDNRA, EFL1, EFNB1, EFTUD2, EIF2AK3, EIF4A3, ENPP1, EOGT, EP300, ERF, ESCO2, EVC, EVC2, EXOC6B, EXT1, EXT2, EXTL3, EZH2, FAM111A, FAM20B, FAM20C, FAR1, FBLN1, FBN1, FBN2, FERMT3, FGF10, FGF23, FGF9, FGFR1, FGFR2, FGFR3, FIG4, FKBP10, FKBP14, FLNA, FLNB, FMN1, FN1, FUCA1, FUZ, FZD2, GALNS, GALNT3, GCM2, GDF3, GDF5, GDF6, GJA1, GLB1, GLI3, GMNN, GNAI3, GNAS, GNPAT, GNPTAB, GNPTG, GNS, GORAB, GPC6, GPX4, GREM1, GSC, GUSB, GZF1, HAAO, HDAC4, HDAC8, HES7, HGSNAT, HOXA11, HOXA13, HOXD13, HPGD, HRAS, HSPA9, HSPG2, IARS2, ID4, IDH1, IDH2, IDS, IDUA, IFIH1, IFITM5, IFT122, IFT140, IFT172, IFT43, IFT52, IFT54, IFT80, IFT81, IHH, IL1RN, INPPL1, INTU, KAT6B, KCNJ2, KIAA0586, KIAA0753, KIF22, KIF7, KL, KYNU, LBR, LEMD3, LFNG, LIFR, LMNA, LMX1B, LONP1, LPIN2, LRP4, LRP5, LRRK1, LTBP2, LTBP3, MAFB, MAN2B1, MANBA, MAP2K1, MAP3K20, MAP3K7, MATN3, MBTPS2, MECOM, MEGF8, MEOX1, MESP2, MET, MGP, MKS1, MMP13, MMP14, MMP2, MMP9, MNX1, MSX2, MTAP, MYCN, MYH3, MYO18B, NAGLU, NANS, NBAS, NEK1, NEU1, NF1, NFIX, NIPBL, NKX3-2, NLRP3, NOG, NOTCH1, NOTCH2, NPPC, NPR2, NPR3, NRAS, NSD1, NSDHL, NSMCE2, NXN, OBSL1, OFD1, ORC1, ORC4, ORC6, OSTM1, P3H1, P4HB, PAM16, PAPSS2, PAX3, PCNT, PCYT1A, PDE3A, PDE4D, PEX5, PEX7, PHEX, PIGV, PIK3CA, PISD, PITX1, PLCB3, PLCB4, PLEKHM1, PLOD1, PLOD2, PLS3, POLE, POLR1A, POLR1C, POLR1D, POLR3A, POLR3B, POP1, POR, PPIB, PRKAR1A, PTDSS1, PTH1R, PTHLH, PTPN11, PYCR1, RAB23, RAB33B, RAD21, RBBP8, RBPJ, RECQL4, RIGI, RIPPLY2, ROR2, RPGRIP1L, RSPO2, RSPRY1, RUNX2, SALL1, SALL4, SBDS, SDC2, SEC24D, SERPINF1, SERPINH1, SETD2, SF3B4, SFRP4, SGMS2, SGSH, SH3BP2, SH3PXD2B, SHH, SHOX, SKI, SLC10A7, SLC17A5, SLC26A2, SLC29A3, SLC34A3, SLC35D1, SLC39A13, SLCO2A1, SLCO5A1, SMAD2, SMAD3, SMAD4, SMARCA4, SMARCAL1, SMARCB1, SMARCE1, SMC1A, SMC3, SNRPB, SNX10, SOST, SOX9, SP7, SPARC, SRP54, SULF1, SUMF1, TAB2, TBX15, TBX3, TBX4, TBX5, TBX6, TBXAS1, TCF12, TCIRG1, TCOF1, TCTN3, TENT5A, TGDS, TGFB1, TGFB2, TGFB3, TGFBR1, TGFBR2, THPO, TMEM165, TMEM216, TMEM38B, TMEM67, TNFRSF11A, TNFRSF11B, TNFSF11, TONSL, TP63, TRAIP, TRAPPC2, TREM2, TRIP11, TRPS1, TRPV4, TRPV6, TTC21B, TWIST1, TYROBP, UFSP2, VAC14, VDR, VPS33A, WDR19, WDR35, WNT1, WNT10B, WNT3, WNT5A, WNT6, WNT7A, XRCC4, XYLT1, XYLT2, ZMPSTE24, ZSWIM6

Column: 41467_2021_22517_MOESM12_ESM.xlsx-TableS10_Dysplasia_gene_express-Human_GeneSymbol
Caption: monogenic skeletal disorders in humans. Three-hundred and ninety two of 432 skeletal dysplasia-causing gene-orthologs21 (~**9**)  Supplementary Data 9
Genes (430): ACAN, ACP5, ACVR1, ADAMTS10, ADAMTS17, ADAMTSL2, AGA, AGPS, AIFM1, AKT1, ALPL, ALX1, ALX3, ALX4, AMER1, ANKH, ANO5, ANTXR2, APC2, ARHGAP31, ARID1B, ARSB, ARSL, ATP6V0A2, ATR, B3GALT6, B3GAT3, B4GALT7, BGN, BHLHA9, BMP1, BMP2, BMPER, BMPR1B, BPNT2, CA2, CANT1, CASR, CC2D2A, CCDC8, CCN6, CCNQ, CDC45, CDC6, CDC73, CDH3, CDKN1C, CDT1, CENPE, CEP120, CEP152, CEP290, CFAP410, CHST14, CHST3, CHSY1, CILK1, CKAP2L, CLCN5, CLCN7, COG4, COL10A1, COL11A1, COL11A2, COL1A1, COL1A2, COL27A1, COL2A1, COL9A1, COL9A2, COL9A3, COMP, CREB3L1, CREBBP, CRIPT, CRTAP, CSF1R, CSGALNACT1, CTSA, CTSK, CUL7, CYP27B1, CYP2R1, DDR2, DDRGK1, DHCR24, DHODH, DLL3, DLL4, DLX3, DLX5, DLX6, DMP1, DNA2, DNAJC21, DNMT3A, DOCK6, DSE, DVL1, DVL3, DYM, DYNC2H1, DYNC2I1, DYNC2I2, DYNC2LI1, DYNLT2B, EBP, EDN1, EDNRA, EFL1, EFNB1, EFTUD2, EIF2AK3, EIF4A3, ENPP1, EOGT, EP300, ERF, ESCO2, EVC, EVC2, EXOC6B, EXT1, EXT2, EXTL3, EZH2, FAM111A, FAM20B, FAM20C, FAR1, FBLN1, FBN1, FBN2, FERMT3, FGF10, FGF23, FGF9, FGFR1, FGFR2, FGFR3, FIG4, FKBP10, FKBP14, FLNA, FLNB, FMN1, FN1, FUCA1, FUZ, FZD2, GALNS, GALNT3, GCM2, GDF3, GDF5, GDF6, GJA1, GLB1, GLI3, GMNN, GNAI3, GNAS, GNPAT, GNPTAB, GNPTG, GNS, GORAB, GPC6, GPX4, GREM1, GSC, GUSB, GZF1, HAAO, HDAC4, HDAC8, HES7, HGSNAT, HOXA11, HOXA13, HOXD13, HPGD, HRAS, HSPA9, HSPG2, IARS2, ID4, IDH1, IDH2, IDS, IDUA, IFIH1, IFITM5, IFT122, IFT140, IFT172, IFT43, IFT52, IFT54, IFT80, IFT81, IHH, IKBKG, IL1RN, INPPL1, INTU, KAT6B, KCNJ2, KIAA0586, KIAA0753, KIF22, KIF7, KL, KYNU, LBR, LEMD3, LFNG, LIFR, LMNA, LMX1B, LONP1, LPIN2, LRP4, LRP5, LRRK1, LTBP2, LTBP3, MAFB, MAN2B1, MANBA, MAP2K1, MAP3K20, MAP3K7, MATN3, MBTPS2, MECOM, MEGF8, MEOX1, MESP2, MET, MGP, MKS1, MMP13, MMP14, MMP2, MMP9, MNX1, MSX2, MTAP, MYCN, MYH3, MYO18B, NAGLU, NANS, NBAS, NEK1, NEU1, NF1, NFIX, NIPBL, NKX3-2, NLRP3, NOG, NOTCH1, NOTCH2, NPPC, NPR2, NPR3, NRAS, NSD1, NSDHL, NSMCE2, NXN, OBSL1, OFD1, ORC1, ORC4, ORC6, OSTM1, P3H1, P4HB, PAM16, PAPSS2, PAX3, PCNT, PCYT1A, PDE3A, PDE4D, PEX5, PEX7, PHEX, PIGV, PIK3CA, PISD, PITX1, PLCB3, PLCB4, PLEKHM1, PLOD1, PLOD2, PLS3, POLE, POLR1A, POLR1C, POLR1D, POLR3A, POLR3B, POP1, POR, PPIB, PRKAR1A, PTDSS1, PTH1R, PTHLH, PTPN11, PYCR1, RAB23, RAB33B, RAD21, RBBP8, RBM8A, RBPJ, RECQL4, RIGI, RIPPLY2, ROR2, RPGRIP1L, RSPO2, RSPRY1, RUNX2, SALL1, SALL4, SBDS, SDC2, SEC24D, SERPINF1, SERPINH1, SETD2, SF3B4, SFRP4, SGMS2, SGSH, SH3BP2, SH3PXD2B, SHH, SHOX, SKI, SLC10A7, SLC17A5, SLC26A2, SLC29A3, SLC34A3, SLC35D1, SLC39A13, SLCO2A1, SLCO5A1, SMAD2, SMAD3, SMAD4, SMARCA4, SMARCAL1, SMARCB1, SMARCE1, SMC1A, SMC3, SNRPB, SNX10, SOST, SOX9, SP7, SPARC, SRP54, SULF1, SUMF1, TAB2, TBCE, TBX15, TBX3, TBX4, TBX5, TBX6, TBXAS1, TCF12, TCIRG1, TCOF1, TCTN3, TENT5A, TGDS, TGFB1, TGFB2, TGFB3, TGFBR1, TGFBR2, THPO, TMEM165, TMEM216, TMEM38B, TMEM67, TNFRSF11A, TNFRSF11B, TNFSF11, TONSL, TP63, TRAIP, TRAPPC2, TREM2, TRIP11, TRPS1, TRPV4, TRPV6, TTC21B, TWIST1, TYROBP, UFSP2, VAC14, VDR, VPS33A, WDR19, WDR35, WNT1, WNT10B, WNT3, WNT5A, WNT6, WNT7A, XRCC4, XYLT1, XYLT2, ZMPSTE24, ZSWIM6
